Gene lists read by software from the paper's tables and supplementary files (Rummagene). Names were converted to human gene symbols, whatever the organism studied; row order is not kept.

Genes (5): TP53, GRK2, CALR, IDH1, GNB1
Column: v1.xml-Table_2-Target_group

Paper: PMC13541284
